Paper: PMC8446430
Source: Rummagene, which extracts columns of genes from supplementary tables. Genes are given as human symbols even where the study used another organism, and not in the table's order.

Column: DataSheet_1.docx-3-Antibody
Caption: defined antibody panels as previously described (19). Antibody vendors and clones are listed in **Table S4**  Click here for additional data file
Genes (24): PECAM1 CD4 LAMP1 IL7R CD8A CD14 LAMP2 KLRK1 NCAM1 PTPRC ITGB1 CCR3 PTGDR2 CD19 ITGA1 ANPEP CD86 CD63 CD80 CCR4 CXCR3 CD27 CD69 KIT
